Gene lists read by software from the paper's tables and supplementary files (Rummagene). Names were converted to human gene symbols, whatever the organism studied; row order is not kept.

Genes (12): ADORA3, NEUROD6, GPR6, CARTPT, ABCC12, POU3F4, CAPS, SPN, CFI, COL27A1, APLNR, CD44
Column: Data_Sheet_1.pdf-8-NEAT1

Genes (8): CP, BIRC3, RGS1, GLP2R, HGF, TNC, EPN3, ANGPT2
Column: Data_Sheet_1.pdf-11-Gene

Genes (51): DUSP1, PDLIM1, SERPINE1, MCM8, ANO3, SLC5A3, CCN2, GEM, S100A4, MAFF, GPR4, GJA4, SYTL4, SLCO4A1, PLA1A, SLC4A11, CX3CR1, FOS, PCDH18, MEPE, RIPOR3, H4C5, S100A8, PLK5, P2RY13, S100A9, H2BC5, ANLN, KCNE4, ALOX15B, BCL11B, HBB, NPTX2, RANBP3L, H1-2, MT1H, TRABD2A, CA12, HBA2, KLK7, CCN1, ADAMTS2, HSPA1B, HSPA1A, H4C8, CCL2, CYP1B1, PPEF1, TM4SF1, TNNT2, CHRNA2
Column: Data_Sheet_1.pdf-12-DSP

Genes (46): PCDHGC5, ZDHHC11, CFI, GAREM2, CAPS, GNRH1, TMPRSS5, APLN, SMTN, NEUROD6, MCHR2, ABCC12, VGF, AZGP1, CD44, COL27A1, SPN, SST, HILPDA, IP6K3, CRH, PIEZO2, NGFR, CPM, SOWAHB, DUSP4, CARTPT, KIF19, MT1F, DDIT4L, APLNR, SLC47A2, HIGD1B, FCGBP, SPP1, ADCYAP1, FREM3, PCSK1, SLC25A48, TRIP10, FOXJ1, PRELP, POU3F4, GPR6, PHYHD1, SLC5A11
Column: Data_Sheet_1.pdf-13-SLC6A12

Genes (49): GFAP, CHI3L1, AEBP1, ZFP36, PLEKHA4, GBP1, MYL9, GLI2, SCIN, GBP3, HSPB1, NFKB2, FBLN1, AHNAK, SRPX, A4GALT, APOL3, VAMP8, PLAUR, TRIM5, APOL1, ID3, PTPN6, TRIM47, ADORA3, WWTR1, TGFBI, SEMA3F, FXYD5, PPP1R13L, OAS2, ATP2A3, CDKN1A, ICAM1, EMP1, COPZ2, MYH11, TEAD3, PDYN, SPARC, ANXA1, ITGAL, CXCR4, MS4A6A, PDLIM4, PLEK, INHBA, RASL12, RGS4
Column: Data_Sheet_1.pdf-14-C4B

Genes (54): STAT4, EMP3, FTCD, PIK3R5, ATF3, COL1A2, IER3, ADAM33, ITPKB, EPHA2, FZD7, PARVG, GBP2, IGF2, NUPR1, GMPR, ITGA10, ITGAX, NLRC5, MARCHF3, ITGA5, DOK3, CFAP157, GBP4, RAB20, TNFRSF11B, VIP, CIITA, MMP14, C3AR1, JUNB, MFAP4, ZIC1, CIMAP3, TGIF1, CASP1, BTG2, SERPINH1, HSPB3, ZIC4, COL6A2, C1R, PTAFR, LATS2, BAG3, A2ML1, SPHK1, NPNT, MYOF, OLR1, GCNT4, SLC13A4, MS4A7, COLEC12
Column: Data_Sheet_1.pdf-15-KLF4

Genes (49): C4A, TCIRG1, NWD1, HMOX1, PLP2, CBLN1, SIGLEC8, CD37, CD74, TLR5, HLA-DMB, TYROBP, CSF1, OAS1, C3, C10orf105, ABI3, RHBDF2, MFNG, CRYAB, STON1, GIMAP2, CHST6, CD84, CSF3R, C11orf96, MT1G, SYNDIG1L, WAS, LILRB1, SERPINA1, PTPRC, ARL17A, SELPLG, RGL3, STAB1, BIN2, TEAD2, C5AR1, ANXA2, ZFP36L1, MMP2, BGN, TREM2, KANK2, TOGARAM2, F13A1, RAB5IF, SASH3
Column: Data_Sheet_1.pdf-16-C3orf80

Genes (51): ECM2, CSF1R, FCER1G, NFAM1, HLA-DRA, THSD4, MYO1F, C1QB, GAL3ST4, SLC7A7, GPSM3, LGALS9, TMEM119, LAIR1, GAD1, GIMAP7, PHLDB2, HLA-DOA, CYBB, UCP2, GAD2, OLFML2A, C1QA, HLA-DPA1, SLC26A2, IFITM1, LAPTM5, C1QC, ITGB2, HK3, CD163, SLC7A2, CD14, CTSS, CD300A, VSIG4, HLA-DRB1, PIK3AP1, IGFBP5, FCGR2A, SERTM1, SLC32A1, TAC1, S100A10, FOXC1, S100A11, TMT1B, SLC47A1, SYK, GAS1, DCN
Column: Data_Sheet_1.pdf-17-ALOX5AP

Paper: PMC12528040
